Paper: PMC9478883
Source: Rummagene, which extracts columns of genes from supplementary tables. Genes are given as human symbols even where the study used another organism, and not in the table's order.

Column: v1.xml-Table_3-Case
Genes (51): AGO2, ARID2, ARID5B, ASXL1, ASXL2, BLM, CBL, CDC73, CDK12, CDKN2B, CENPA, CIC, EIF4A2, EP300, EPAS1, EPHB1, ERBB4, FAT1, FGFR1, FGFR2, IKBKE, IL7R, INPP4B, JAK2, KDM6A, KIT, KMT2D, MDC1, MDM4, MEF2B, MGA, MST1R, NOTCH1, NOTCH2, NSD2, PAK5, POLD1, PREX2, PTCH1, PTPRD, RET, ROS1, RPS6KA4, SDHA, SF3B1, TEK, TERT, TGFBR1, TP53, U2AF1, ZFHX3
